Paper: PMC8518056
Source: Rummagene, which extracts columns of genes from supplementary tables. Genes are given as human symbols even where the study used another organism, and not in the table's order.

Column: PCMR-34-892-s002.xlsx-Supplementary_Table_1-Unnamed_1
Caption: SNPs that were strongly associated with DNAm sites in GoDMC are shown in Table **S1**  Tables S1–S10  Click here for additional data file
Genes (8): ASIP, OCA2, SLC24A4, MC1R, HERC2, BNC2, IRF4, TYR

Column: PCMR-34-892-s002.xlsx-Supplementary_Table_6-Unnamed_1
Caption: SNPs that were strongly associated with DNAm sites in GoDMC are shown in Table **S1**  Tables S1–S10  Click here for additional data file
Genes (17): INTU, FANCA, DEF8, PIGU, DRC4, NAALAD2, HERC2, MC1R, CHMP1A, IRF4, SPIRE2, MAP1LC3A, ACSS2, CPNE7, SPG7, ANKRD11, BNC2

Column: PCMR-34-892-s002.xlsx-Supplementary_Table_6-Unnamed_3
Caption: SNPs that were strongly associated with DNAm sites in GoDMC are shown in Table **S1**  Tables S1–S10  Click here for additional data file
Genes (7): RPL13, GGT7, SLC24A4, SPIRE2, SPG7, DEF8, NCOA6

Column: PCMR-34-892-s002.xlsx-Supplementary_Table_6-Unnamed_6
Caption: SNPs that were strongly associated with DNAm sites in GoDMC are shown in Table **S1**  Tables S1–S10  Click here for additional data file
Genes (7): DBNDD1, VPS9D1, SPG7, GGT7, SPIRE2, NCOA6, DEF8

Column: PCMR-34-892-s002.xlsx-Supplementary_Table_6-Unnamed_7
Caption: SNPs that were strongly associated with DNAm sites in GoDMC are shown in Table **S1**  Tables S1–S10  Click here for additional data file
Genes (7): ZNF276, DBNDD1, TRAPPC2L, SPATA2L, GGT7, TRPC4AP, RPL13

Column: PCMR-34-892-s002.xlsx-Supplementary_Table_6-Unnamed_9
Caption: SNPs that were strongly associated with DNAm sites in GoDMC are shown in Table **S1**  Tables S1–S10  Click here for additional data file
Genes (5): SPIRE2, SPATA33, MAP1LC3A, ANKRD11, TCF25

Column: PCMR-34-892-s002.xlsx-Supplementary_Table_7-Unnamed_2
Caption: SNPs that were strongly associated with DNAm sites in GoDMC are shown in Table **S1**  Tables S1–S10  Click here for additional data file
Genes (56): UQCC1, GGT7, SNX11, PRICKLE4, SERPINA12, EXOC2, SNORC, SPATA2L, LRP5, CTSS, CNTLN, DBNDD1, CASP8, SEMA4B, SRRT, NRBP1, NARS2, MRPL12, CLDN23, MSL1, MC1R, PTPRCAP, LRRC45, DEF8, MCOLN2, CDK10, SCRN2, SLC49A4, EIF6, GAB2, BAIAP2L2, HORMAD1, IGHMBP2, HAL, MRPL21, GOLGA6L9, GOLPH3L, ARL16, AP3M2, FADS2, ASIP, STAT4, EZR, B3GALT6, MARK3, SAXO2, GTF2H1, FLACC1, TSPAN10, CPNE7, PIGV, PKHD1, NCOA6, SACK1C, SETDB1, ARHGAP40

Column: PCMR-34-892-s002.xlsx-Supplementary_Table_8-Supplementary_Table_8_Summary_data-based_Mendelian_randomization_SMR_analysis_of_DNA_methylation_and_gene_expression_in_whole_blood
Caption: SNPs that were strongly associated with DNAm sites in GoDMC are shown in Table **S1**  Tables S1–S10  Click here for additional data file
Genes (14): SPIRE2, DEF8, GGT7, CPNE7, MC1R, DBNDD1, SACK1C, ASIP, EXOC2, EIF6, CDK10, UQCC1, NCOA6, SPATA2L

Column: PCMR-34-892-s002.xlsx-Supplementary_Table_10-Unnamed_4
Caption: SNPs that were strongly associated with DNAm sites in GoDMC are shown in Table **S1**  Tables S1–S10  Click here for additional data file
Genes (7): HERC2, MC1R, SLC24A4, BNC2, ASIP, TYR, IRF4
